Paper: PMC6063439
Gene lists read by software from the paper's tables and supplementary files (Rummagene). Names were converted to human gene symbols, whatever the organism studied; row order is not kept.

Column: pone.0201422.s009.docx-0-Gene_transcript
Caption: Pre-designed TaqMan assays (Applied Biosystems, Foster City, CA) were used to determine gene expression (**S1 Table**)  Assays used to determine gene expression.(DOCX)  Click here for additional data file
Genes (30): ACTA1, ACTA2, ACTC1, BGN, CCN2, COL1A2, COL3A1, DCN, FMOD, FN1, ICAM1, LOX, LUM, MMP2, MMP9, MYBPC3, MYH6, MYH7, MYL2, NPPA, NPPB, POSTN, PTPRC, RPL32, RPL4, TAGLN, TGM2, TIMP1, TNNT2, VCAM1
